Source: Rummagene, which extracts columns of genes from supplementary tables. Genes are given as human symbols even where the study used another organism, and not in the table's order.

Genes (11): CPE, GRIK1, GRM7, MC3R, MC4R, MRAP2, NCOA1, PCSK1, POMC, SH2B1, SIM1
Column: DataSheet1.docx-0-HRSVs
Caption: Click here for additional data file

Paper: PMC10761426
